Paper: PMC11447032
Gene lists read by software from the paper's tables and supplementary files (Rummagene). Names were converted to human gene symbols, whatever the organism studied; row order is not kept.

Column: 42003_2024_6960_MOESM1_ESM.pdf-0-Symbol
Genes (46): ABCG2, ACTRT3, ADAM23, ADORA2B, C12orf75, C1orf116, CADPS, CCL22, CD24, CHI3L1, CXCL8, DGKB, DPP4, GABBR2, GABRP, GPRIN1, HTR2A, KCNQ5, KIAA1210, KRT19, LAMA4, MMP1, MMP24, MMP9, MSC, NEMP2, PLTP, PTGDR, PTGS2, RCOR2, RHCG, RUBCNL, SAA2, SELENOW, SERPINB2, SERTAD4, SFT2D3, SLC8A1, SLCO5A1, SPDYA, STARD5, TBC1D30, TMEM178A, TMEM255A, UMODL1, UPK1B

Column: 42003_2024_6960_MOESM1_ESM.pdf-1---
Genes (44): ABCB11, ADORA1, ASPHD2, CACNA1S, CAPN8, CAPSL, CARD6, CD36, CLSTN2, CMKLR1, CX3CL1, DENND11, ENPP2, FLACC1, FZD9, GALNT6, GARIN1B, GIMAP4, HTR3C, ITIH4, KCNT2, KRT83, LGI2, LYPD8, MAGED4, MANSC4, MARCO, MMGT1, MT1A, NANOG, PDZD7, PLPPR4, RGS9BP, RWDD1, SEZ6, SFTPA1, SLITRK4, SORCS3, SPATA6L, TMC1, TPH1, TSNARE1, VNN1, YDJC

Column: 42003_2024_6960_MOESM3_ESM.xlsx-qPCR-Unnamed_0
Genes (29): ACTB, AHR, ARHGEF7, BAD, BAK1, BAX, BCL2, BCL2L11, CAT, CCNA2, CCNB1, CCNB2, CCND1, CCND2, CCNE1, CCNE2, CDK1, CDK2, CDK4, CYP1A1, CYP1B1, GTF2H4, PCNA, REL, RELB, SOD1, SOD2, TAB2, TP53
